Gene lists read by software from the paper's tables and supplementary files (Rummagene). Names were converted to human gene symbols, whatever the organism studied; row order is not kept.

Genes (46): LRRTM3, PRDM16, CXCR4, NDNF, IGFBP7, G6PC1, NELL2, RHOJ, KRT39, SLC5A11, ENPP7, ADAMTSL1, PPFIA4, C17orf78, MAP10, SLC28A1, ANGPTL4, ATP8B2, LAPTM5, FBN2, TFPI2, PTX3, MTTP, ATG9B, KDR, CCDC183, CYP26B1, COL4A1, SLC2A2, CUBN, COL5A1, GABRA2, APLNR, AXL, EPCIP, SH3RF3, AQP10, APOB, IL33R, PLAT, HOXB2, SERPINE1, PPP1R3C, RASGEF1A, MUC5AC, FRY
Column: mmc9.csv--X; mmc9.csv--ensembl_gene_id; mmc9.csv--external_gene_name
Caption: DE_stats_Day8_peps_vs_Day5_peps_withGeneIds

Genes (127): TEAD4, NCOA7, UNC5CL, CXCR4, TMC6, RAB15, MAP3K6, SERPINA3, SPINK1, MDFI, ABLIM2, IL15RA, LRRN2, SLC16A14, PLEKHG7, SASH1, DUOXA2, PARP14, CASP10, PLEKHG5, YPEL2, GRAMD2A, TIFA, ZBP1, TRMT9B, DSG3, HTRA1, CEBPD, CEACAM1, CDC25B, SAMD9L, CARD14, PSMB9, NAMPT, CD274, UBE2L6, CDH3, PRUNE2, CREB3L1, IRF9, LYPD5, SERPINA1, PLAAT3, TGM2, PARP9, AQP12B, PID1, DMBT1, ANKRD22, IFITM1, BMP3, IFITM3, MGP, DEPP1, PDE11A, CAMKK1, TMC5, IFIT3, LMO2, STRIP2, B3GNT7, SAMD9, IRF1, APOL1, IL18, CMPK2, IFI16, WNT4, BCL3, ETV7, TG, CLIC3, ZC3H12D, GIMAP2, RTEL1, STING1, IER3, HK2, RPL17-C18orf32, KCNS3, CCDC183, TRIM40, ENTREP1, GRIN3A, VWA1, LYPD1, NLRC5, CASP5, GPR37, SP110, LRG1, GBP1, CARD16, CD7, GADD45G, GCNT4, GBP2, CD164L2, CLIC5, CXCL2, TNFRSF25, PLA2G2A, SLC16A9, MAPK11, ATP10B, CASP8, TSPAN12, GPX2, SECTM1, CASP1, MUC4, TRIB2, GAL3ST1, APOL2, PLAAT4, XAF1, ERP27, KHDRBS3, IL1R1, PLSCR4, PLAAT2, GBP4, MX1, ALPG, SOCS3, STOM, IL34
Column: mmc11.csv--Unnamed_0
Caption: DE_stats_chip_1nM_IL22_vs_vehicle

Genes (9): ATF7-NPFF, ULBP1, CXCR4, CYP1A1, LIPC, CYP26B1, PPFIA4, CHAC1, STC1
Column: mmc8.csv--X; mmc8.csv--ensembl_gene_id; mmc8.csv--external_gene_name
Caption: DE_stats_Day8_meps_vs_Day5_meps_withGeneIds

Genes (106): DUOX2, RUNX3, MT1M, ATP8B4, IGFBP1, CUBN, CLDN11, TAL1, CA7, BGN, NELL1, AQP10, MT1X, CKB, SMOC2, PNCK, SPEG, LRP4, NLRP6, MAST1, ESM1, MT1G, GABRA2, COL5A1, HSPB3, ZG16, DMBT1, APLNR, FGF11, ADH1C, COL8A1, SMO, DLL1, IL33R, CLCA1, LYVE1, MMP2, KREMEN2, CA9, PRICKLE1, DUOXA2, MSRB3, CALB2, SLC2A5, C1QL1, CLEC3B, CASP5, S100A1, PDE3A, COMMD3-BMI1, ASCL2, ANGPT2, SEMA6D, TFPI2, STIMATE-MUSTN1, MYPN, UGT2B17, AQP5, MT1H, LAMP3, KRT34, GBA3, NELL2, FAM3B, COL4A1, FABP3, PDLIM3, MAP3K12, NES, AMZ1, KDR, SLC37A2, PLA2G2A, NPPA, TCAP, PTX3, ADGRG7, LOXL4, NEXN, GADD45G, SLC7A9, COL5A3, UGT2A3, PLAT, CYP1B1, BACH2, DPYSL3, MT1F, TNNT2, KCNT2, KRT37, TUB, BMX, AQP3, LAMA1, SLC17A8, TIE1, TF, TLR3, SLC11A2, LMOD3, UGT2B7, TMIGD1, LGALS2, GLIPR1L2, HEPACAM2
Column: mmc3.csv--Unnamed_0
Caption: DE_stats_Chip_D8_peps_vs_Chip_D8_pems

Genes (404): SLCO2B1, PCP4L1, EDN3, ATOH1, CDKN2B, SYCE1L, FAM20C, RNF186, KIF26B, DNHD1, SLC38A4, KCNG2, CYP26B1, LTK, BDKRB2, RGS7, TMEM178A, DKK1, AVIL, SLC4A4, SYNPR, GUCA2A, REC8, KLK12, BDKRB1, B3GNT6, CYP4F2, SEC31B, SLC36A1, AOC2, RNF112, CAMK2B, CAMK2A, SCN4B, CDH11, COL1A2, DISP2, GABRE, NMB, SRSF12, CIMAP2, FADS6, TSSK3, RARRES2, INHBB, ZDHHC11B, SCX, KCND1, IGFBP3, HAS2, COX6B2, CIART, GPR68, PDGFRB, SOX5, TMEM236, SEC14L4, MMRN2, ERVH48-1, IER3, EGR1, GDF7, ASGR1, CPEB3, TRPV3, LGALS1, UNC5B, COL6A3, SLC5A9, CA4, KRABD2, IGFBP1, PNPLA7, LVRN, DUSP8, ASB4, LRRTM2, CYP4F12, B3GALT5, LGALS9C, NPIPB9, LEFTY2, ACER2, CDHR5, SLCO2A1, SMPD3, PSCA, EFCAB5, NKD1, EVA1A, NPPB, MROH7, PNMA2, TMEM63C, KIF21B, LENG8, TTYH2, MOGAT3, NLGN3, ANXA10, USH1G, CHST5, PDE2A, CA2, NPPC, TRIM3, FOSL1, ADHFE1, SCNN1B, TNFRSF18, TAS2R4, PLIN1, ACKR2, FZD5, IHH, PAG1, ZNF853, WNT2B, HPX, EGR3, MUC12, CFAP300, PDE4B, HAPLN4, BMF, ATP8B2, SLC26A2, NUTM2G, SHOX2, EPHB6, LHX4, MRC2, CPVL, FKBP10, KCP, RAPGEF3, DCAF4L1, LIPC, FAM216A, HOXB5, TSPAN4, CERS1, SKAP1, TBPL2, GP1BB, CLEC18A, KLK15, AMH, KRT7, KIAA0513, SLC6A7, CYP1A1, TRANK1, H2BC6, SLC22A31, KCNJ3, SPIN2A, LRRC19, COL7A1, SCN3B, SUSD4, KLK5, SEMA6A, MGAT3, DNASE1, ADCY4, LRRN2, PIWIL2, KHDC4, ABCA9, TNS1, TTYH1, PROX2, CCR9, NDUFC2-KCTD14, BST2, CHAD, SLC9A1, CCL14, CALB2, LGALS7B, ATP12A, SLITRK6, VGLL1, CA7, CHAC1, NEURL1B, ATP2A3, ZNF114, BEX1, APCDD1, SCARF1, EGR2, CORO1A, ANO4, SLC25A34, ABCA6, SHISA2, ADCY5, NWD2, XDH, IGFL4, DQX1, CHST6, ILDR2, MFNG, PTGDR, KRT4, SHISA6, IGDCC4, NHSL1, FRMD1, ALPG, MNMIP1, H1-5, COL13A1, PHLDB2, FAIM2, RBP1, MORN3, SERPINI1, MOGAT2, ANKRD1, EMP3, COL3A1, MROH2A, OPRD1, SLC25A48, AQP5, GSDMA, ADM2, MUC5B, SAXO4, NPY4R, MPO, H3C14, HOXC10, KRT13, FLRT1, GPR15LG, LGALS9B, MT3, GNRH1, ALDH1L2, GCNT4, CDHR1, NTSR1, CEACAM1, SH2D5, CXCR4, IL1B, MUC4, HSPB3, SLC6A9, NPIPB15, RLBP1, RAB34, UGT1A7, ZNF492, RND2, FJX1, RRAD, IGFL2, ARHGAP40, CCL26, DUSP2, ARC, ADRA2B, MUC2, PTPN22, IL1RAPL1, TSPAN7, SERP2, KCNJ13, SIK1, ITGB2, HSD3B2, KNG1, CD96, CCN1, TNNT2, GPT, AXL, FBXO17, IL3RA, LOXL4, CA1, OGDHL, MAN1A1, PDE6A, VIPR1, PCDHGA9, SPDYE6, PHLPP2, HCN3, SUSD3, ARL4C, ODAM, VAV1, KLK6, CYP4F3, TIE1, CBLN3, ZNF883, RAET1E, LRP1, CCDC187, EDN2, KRT34, SMKR1, LRRIQ1, OR2A4, SLC10A5, FOXL1, FCGBP, KLHL34, PON3, STUM, CHP2, ODAD4, FSIP2, USP54, TTLL3, TAGLN3, USP2, CDHR2, SH3RF3, AMY2B, UGT1A1, RPS21, WFIKKN1, HSD11B2, KIAA2012, SLC23A3, LCK, FAM229B, CA3, IGFBP6, KRT17, ACE, UGT1A9, COL5A3, TNFSF4, RPL22L1, NPIPB13, NME1, XPNPEP2, IGSF9, C5AR1, OTOP2, KCNJ9, PHACTR3, SERPINF2, CCDC80, ANXA6, SLC6A3, FLACC1, NPIPA3, HMCN2, TAT, ABCA5, LTB, C1orf54, PLXNA2, CD22, SOSTDC1, FER1L6, CREB3L1, IL23A, DOK7, RSRP1, CA9, ARHGAP33, CCK, PRRT2, SLX1A, SPDYE5, PLGLB2, PLA2G2A, ELAVL2, DUSP6, IFNE, NXPE1, SLC38A3, FAT2, SLC22A23, CYP2B6, AHCYL2, ABCC2, HHLA2, LTB4R, NPW, FAM131B, GCNT2, NAPSA, NPM2, LMX1B, GLDN, SPDYE16, SPDYE2, C1orf162, MIA, NLRP3, REEP2
Column: mmc4.csv--Unnamed_0
Caption: DE_stats_D5_meps_vs_colonoids

Genes (704): ELAPOR1, KIF4A, PLAAT4, HLA-DRB1, SEMA3G, DHDH, ANOS1, ZNF367, RMI2, A1CF, RPGRIP1L, VNN1, PNCK, MT1H, UGT1A4, ID1, PLVAP, GSDMA, DPY19L2, ARHGEF19, SBK1, COL5A2, LGI3, FRRS1L, ZG16, PEG10, SMLR1, CCL14, MEX3B, GABRA2, SLC5A12, RIBC2, ADGRF5, PCLAF, LDLRAD3, GUCA2A, NUF2, SLC15A1, ADCY1, MYH7, KCNV1, PIF1, CEP128, CDHR2, SLC5A9, MCM2, DEPTOR, THBS2, RBP3, ADGRG7, TTK, STK33, PSCA, SCUBE1, BMF, HUNK, RADIL, CHAD, APLNR, CTCFL, DNMT1, OAS2, HELLS, CHN1, C1QTNF2, TMIGD1, NEURL3, SAXO2, CNTFR, CA8, ITGA5, DTL, STAB1, PFAS, ILDR2, SLC17A8, ST8SIA6, LAMA4, L1CAM, ACBD7, CCDC40, DIPK2B, ASXL3, SLC7A2, CXCL14, PRKD1, CENPA, SLC30A2, PCDH10, TLR3, TTN, MS4A12, KIF17, OTX1, CENPF, POLE2, SULT1B1, PLXNA4, MXRA5, IL33R, TP73, ETV1, GATM, IGFLR1, PRKG2, CCNA2, PTTG1, ADH1C, LRRC32, KIF14, G6PC1, MDC1, RASGRF1, EVX1, TMEM236, ZNF382, CDC25C, TET1, BLM, TPX2, RUMY4, KRTAP5-5, ADGRL4, SLC2A2, IRAK1BP1, FAM9C, TRANK1, ERG, PLAT, TPBGL, HDAC9, KCNJ11, FAXC, IFI44, EDN3, SELENOP, UPB1, TM4SF20, FAM167B, RASD2, LEAP2, CBX2, CDH23, EXO1, TRPV3, GINS1, ADGRF1, CENPH, LYPD8, MND1, SOX6, TFF2, TCN2, BEX1, ASCL2, NRM, MKI67, PCDHAC2, SPC25, SERPINA1, NCAPG, NT5DC2, ADGRL3, FAM163B, PRR36, UBE2C, HAVCR2, TBX10, LOC124900467, IFIT1, ENTPD8, CUBN, NPPC, SLC51A, CCDC88A, CSPG4, BAMBI, LGR6, HMSD, DRD2, CLDN2, MUC3A, CYP3A4, APBA1, NPY4R, SLC51B, FSBP, SERTAD4, LIMD2, SKA3, KIF2C, LRRTM3, UNC5D, SUSD2, TMSB15C, HROB, TRIP13, ASF1B, PRDM16, SLC7A9, C9orf152, KRTAP3-2, HMMR, EPHB1, PLK4, ACHE, HLA-DRA, NCAPG2, CLIC6, GPAT2, ABCC2, FAM120C, CNTLN, SLCO2A1, XPNPEP2, RHOJ, PALM, FAM177B, RBM20, GUCA2B, AQP8, HAVCR1, KCNH8, NOTCH3, CIP2A, CCDC152, PCDH7, MT1M, HAPLN2, RNFT2, ARSL, SACK1D, ABCG2, EMP1, A2M, MYBL1, COL13A1, CDCA2, VASH1, KRT75, SFXN2, KIF23, RUMY3, SULT1A2, LMNB1, LARGE2, CCNB1, CD7, STC1, AURKB, OPRD1, CDK4, SERPINB7, RIMBP2, PGBD1, RUMY1, QKI, STOM, RFLNB, GRAMD1A, EDN2, HSD17B2, LIPC, DERL3, SMIM5, ADM, CHD5, CD96, GDF7, IGSF9B, FBN2, GDPD2, DSCC1, CLCA1, CLSPN, PSTPIP1, SPIB, NPY4R2, INSM1, NUP210, ADAMTS4, DLGAP5, COL15A1, ENPP7, FUT9, CLDN23, SLC5A11, FAIM2, CEACAM7, CDC20, SLC11A2, ZNF695, PLA2G12B, SMOC1, CFI, HOXB9, NT5M, OTOP2, LRP4, AQP7, RFC3, MTTP, SH2D1B, SUSD4, PDE3A, DNAAF19, STMN1, HSPB3, CAPN12, HJURP, GINS3, FRY, UGT2A3, CRACR2A, LSAMP, ADAMTS1, EME1, BFSP1, NR3C1, AKAP19, PRC1, CDT1, CYP4X1, TFEC, NLRP6, ENDOU, SLC52A1, ATP8B2, MRC1, EMCN, STIMATE-MUSTN1, C3orf85, NUTM2F, NEIL3, LUM, PRDM1, CDCA7, SPTBN5, TMSB15B, POLR1G, TACC3, KCNT2, NPHP1, DIAPH3, CDCA3, MYBL2, GTSE1, CCL16, WDR62, DMBT1, E2F2, PKMYT1, UHRF1, SLC6A8, BIRC5, PBLD, ANPEP, SERPINE1, C17orf78, MYPN, NDC80, EPHB2, TMEM131L, TMPRSS6, GINS4, KCNJ9, GSDME, MYCT1, KCNG1, KIF11, APOA1, BRCA1, STK32A, DBF4B, FHL3, XRCC2, NEK2, LNP1, TUB, LAMA1, FLT1, CD70, PADI4, PBK, LGR5, CALY, B4GALNT2, NUSAP1, CDK1, DDIAS, CHAF1B, CASP5, FAM3B, MYO15B, LGALS7B, DIRAS2, ZNF114, PDZD4, NREP, OXGR1, ROBO4, NLRP3, TEAD2, SLC30A10, ART3, FABP2, TESMIN, RND1, SAMD9L, SYNPR, TGM2, SHISA3, SLC28A1, RASGEF1A, SPINK1, CALCRL, RTL5, MEX3A, PLEKHB1, NID1, LRRTM1, LOC400499, GNAZ, MEP1A, CDH5, WDR17, HECW2, ENG, DMBX1, GIMAP4, CDCA5, LAPTM5, DUOXA1, TGFBI, TMEM150C, TNC, PRR11, MCF2L2, SLC28A3, TNFSF4, SLC19A3, KNG1, TTC36, TOP2A, SMO, ASPRV1, KIF20A, FLRT2, LCK, SP5, NELL2, CEMIP, RAB36, SECTM1, SLITRK6, PSRC1, SLC13A2, HLX, TFPI2, ESPL1, EFNB3, PIMREG, CA4, ARHGAP22, CPNE5, DMC1, SAMD15, NHLRC4, OIT3, TAMALIN, E2F8, ADAMTS6, FREM2, FMOD, CENPU, YPEL1, SMARCA1, AQP10, GCNT4, DACH1, MCM5, MYH4, C10orf105, GGT1, RSAD2, ALDOB, NDNF, CENPE, STPG3, ADTRP, SI, RIPPLY3, FKBP7, ASCL5, MXD1, FAM111B, KIF18B, TMEM37, SCN8A, APCDD1, M1AP, TRAF5, IQGAP3, ANXA10, COL5A1, DNAH2, LCTL, GRIK2, SLC37A2, SGO1, COL5A3, BUB1B, VSIG8, SLC23A1, CFAP73, ZBP1, MYO1F, APOBEC3A, KRT39, MELK, TEDC2, FGL2, OR51E1, PTCHD4, ASPG, ANO4, C5, BST1, CDH13, DACT2, DUSP5, EMX1, SLC43A1, GCKR, CAVIN2, PTGDR, PTPRS, CXCL12, TICRR, USH1G, ANLN, FOXM1, ALPI, MCM10, EPHB3, ADAM32, ERCC6L, VANGL2, CIT, SLC5A1, TROAP, AADAT, CCDC183, MAF, KSR2, SULT2A1, MNS1, SLC2A5, DUOX2, CSF2RB, SKA1, ORC6, BUB1, BEST4, COL4A1, COL8A1, TRIM40, ERICH4, ARHGAP11A, FANCB, TMPRSS13, KIF15, RRM2, CKAP2L, MGAM, CPA4, CA3, SLCO1B1, HPGD, HASPIN, FAM161A, ESM1, CTAGE9, PPBP, SOX8, BMP3, E2F7, FBXO5, MS4A10, OTOP3, ITGB2, TCF19, C4BPA, LRRN4, APOB, RUMY2, TLR5, TEKT2, DPEP1, DEPDC1, SMKR1, TRPM6, GBGT1, C8G, KIFC3, BCL6B, ATP12A, ORC1, KRT6B, TCN1, PPEF2, CREB3L3, UCP2, NAALADL1, FRMD1, CLCNKB, KIF18A, ADAMTSL1, CDC45, TMEM71, DTX3, TMCC2, SLC17A4, CALB2, MT1G, SAA1, HHIP, PTX3, CTSV, UGT2B7, ANGPT2, FAM227A, ANKRD1, FCGR2A, ITGAL, SPC24, DNASE1L3, CCDC74A, NCAPH, SALL2, SLC6A19, SLC13A1, SLC26A2, PRELP, SAXO5, CYP27A1, PDZRN3, PITX2, AOC3, FANCA, RAB31, VWA5B2, RNF152, COL21A1, C14orf132, KIFC1, CHRNA3, ADGRD1, GRM6, PPP1R3C, CLCA4, ABI3BP, ASPM, GBA3, RAD54L, HLA-DMB, USP6, PCYT1B, SMOC2, FADS6, SRL, SEMA6D, LIN7A, GINS2, DOCK11, CCDC74B, KDR, THBD, CD36, LRRIQ3, NR0B2, SLC6A4, CENPI, DGKG, C1QTNF5, CEP55, SSTR5, RRAGD, KCNJ13, HSD3B1, AMZ1, IGFBP3, AQP12B, MUC5AC, SPOCK1, LRRN2, ETV5, SLC3A1, ANGPTL4, PLK1, ARHGAP33, CREB3L4, ZNF750, TM4SF18
Column: mmc2.csv--Unnamed_0
Caption: DE_stats_Chip_D8_peps_vs_Chip_D8_meps

Genes (2113): BMF, RPS4Y1, DYRK3, TOP2A, PRAC2, ASAP3, PGF, CENPK, NUP210, PIF1, PRIM1, BMP4, RPL27, TGIF2, WSCD1, PIP5K1B, EXOSC2, SLC28A1, SAMD15, CDSN, NDC80, ATOH1, RACGAP1, RPS29, SLA, SLC20A2, RPL22L1, CA3, ASTN2, CFAP418, SHD, ADAP2, SPDYE2B, RNASEH2B, MT3, PDZD2, TMSB15B, VWA5B2, CLIC5, TINCR, TMC4, CCDC74B, CLCA4, ZBTB46, PEX26, ADCY5, SLC38A5, ADRB1, RPL17, NRBP2, CBLB, SYNE1, TCEAL4, AUNIP, TRMT112, FLT1, HACD1, SNX30, GCNT3, FSBP, ECT2, NOC3L, NME7, SLFN13, METAP1D, MNMIP1, OSTM1, SPACA4, FKBP10, ZNF488, SMPD1, TM4SF20, SELENOM, SEMG1, FSCN1, SDC2, HEPACAM2, NAT14, TTC39C, DUOX2, TMCC2, WSB1, KCNG1, IGDCC4, CSPG4, MARVELD3, GJB6, NR3C2, KLRG1, RADIL, FKBP7, C1QBP, RPS4X, CLMB, CRIP2, S1PR3, CIMAP3, KPNA7, DHRS9, PRKD1, CPEB3, CFAP92, HHLA2, PRAM1, SMO, CCDC148, APOBR, HELLS, DNHD1, STRC, FNIP2, LRRC4B, TNFSF13B, SCARA3, ARHGAP11A, PLAC8, PPEF2, CNTFR, TSSK3, IGFLR1, SLC51A, CSAD, WDR4, FAHD2B, DEFB1, AKR1B1, PTCHD4, CDKN3, SLC44A4, DCAF4L1, PLXNA3, RAET1E, AGT, TLR4, RPL30, CACHD1, FAM110B, GLRA2, CYP39A1, RPL18, CRACR2A, VPS13A, PIWIL2, COL3A1, MCM6, KIF21B, BAG2, MSLN, ANKDD1A, DUSP8, RASSF5, IL27RA, TBPL2, IGFBP1, CSGALNACT1, PRPS1, HIC1, TTC39B, EFNA2, BDKRB1, MESP2, LENG8, RPL8, MUC12, ACSS2, HSD17B3, PTK7, CLDN8, NPIPB13, UBE2C, ZNF486, PAK1IP1, MCM3, NUBPL, SYNE3, LAMA4, LGR5, SRRM5, ASB9, ZNF423, GNL3, SLC37A1, ABCC4, PDE6A, POLE2, HAVCR1, OCLN, EXTL2, CDKN2A, KRABD3, ESYT3, LMNB1, AGXT, PLEKHA7, HMGA1, CNPY2, TMEM63C, CALB2, SUSD4, LSM7, PWP2, NEIL3, PRRT2, SPAG5, EPOP, STUM, SECTM1, HSPB3, CTAGE9, KRT7, ZNF695, OPRD1, RPP40, NABP1, TEK, RRP9, UBE2T, CDHR1, TRPM6, RNF150, OTUD1, FA2H, ZBTB7C, B4GALNT3, DHRS11, VANGL2, CDH1, ANLN, NR3C1, CXCR4, NMNAT3, SLC16A9, LRRTM2, CEACAM1, LRRIQ3, RPS25, HAUS1, RPSA, TMSB10, EMP1, PTK2B, TMEM225B, H4C3, NOS3, GSDMA, ADTRP, HASPIN, STMN3, RUVBL1, GPAT3, MNS1, SAA1, BNIP5, KIF22, SPDYE16, EEF1G, SLC36A1, IFT38, TAC3, CCR9, TNFSF4, NPM2, MDH1B, HOXC10, CENPE, C1orf162, PCK1, CCDC74A, SEMA4G, SLC25A34, USH1G, RPS27A, POLR1E, LHX4, EEF1E1, SELENBP1, MGLL, MCTP1, PIERCE1, TAFA5, ZNF883, TACC3, CHTF18, ICAM4, EMP3, AQP5, NAALADL1, COL5A3, REEP2, SELENOP, ANXA6, CD177, MIF, SLC6A7, LIPC, ABCB6, QTRT1, SYNPR, RUMY3, AMPD3, PDE3A, LRRC4, ENDOD1, GDF7, SLC26A1, CYP4F12, GPR68, GUCY2C, BUB1B, SEC31B, HAPLN4, RIPPLY3, IQGAP2, RPL7, GCKR, PID1, OTOP3, CCK, MRTO4, HYDIN, MT1H, TAF4B, PHACTR3, ABCC3, TRIM40, GCNT2, TAT, KCNIP3, PINX1, BEX5, PLIN1, CDKN2C, NHERF4, DTX3, ISYNA1, MYL6B, PEX11A, TGFBI, RCC1, SERP2, APOL6, CDCA5, MROH7, LRRC19, LASP1NB, FJX1, RUMY2, KRT75, ATOSB, KLF6, MGP, DAO, PLXNA2, NME1, LGALS7B, GLI2, CNNM2, TAS2R4, TSPAN4, ACSF2, MACIR, SPAAR, MAGEH1, DKC1, ADCY6, COL6A3, HPGD, SLC2A12, COL1A2, ENTREP1, RAB34, DOCK11, RPS15, SP5, THBS2, AOC2, ACE, CASQ2, SKA3, RPS14, RCN3, FOXN1, FAM171A2, IGFBP7, FABP2, ASIC1, ABCC6, PDGFA, SLC38A4, DHODH, FUCA1, FAM216A, AHNAK, PPP1R3B, PCSK6, RGCC, PLCB4, SLC25A21, HMGN3, CLCNKB, SHROOM1, TRPM4, GMPR, RILPL2, CCL28, KIF4A, LGI4, AKAP9, SPATA24, MAGI3, L1CAM, RRS1, LRRTM1, ADAMTS15, TMEM65, RNF112, MPV17L, TRIM74, MYORG, COL28A1, NOB1, MS4A10, NPM3, EEF1A1, GDAP1, CACNG4, RIBC2, HSPB8, FAM86B1, RPS27, STOML2, CRACD, KCNV1, RTKN2, FBLL1, DNAI7, HERC3, RPL37A, ALX4, TFCP2L1, CIP2A, SLC46A3, HIP1, CENPA, TPPP3, IL11RA, C1QTNF12, CRISPLD2, FAM20C, PARVB, PHLDB2, SPINT1, PLEKHB1, RGL4, SORL1, CCDC144A, ZRANB3, RPL35, EME1, KCNG2, BCL6B, SLC25A41, MYOZ3, RPL10, NPY4R2, PLCH2, CHLSN, GCSH, TCTN1, NUP37, NUF2, TLR5, SUPT3H, RNASEH2A, CRIP3, FADS6, ALDH1B1, PCSK5, SPDYE10, TUBA1A, ZNF841, RPS28, IGFL2, WDR54, HIKESHI, SPTBN5, EID2B, CORO2A, ABCA5, APCDD1, KIF18A, BIRC5, SOSTDC1, CDH26, RPS16, GADD45GIP1, BYSL, PCYT1B, KIAA2012, SRM, CLDN23, PHLDA1, CMSS1, TLX1, SLC2A5, POU5F1, ZNF593, CKAP2L, MUC2, DENND3, CCDC60, HS6ST2, MGAT4A, DMC1, LRP10, SUSD3, GUCA2A, ZNF85, NXT1, EZH2, KLK15, CEP128, MND1, DEPDC4, HEPH, KDM4D, SLC60A1, BUB1, PARM1, KLRG2, BFSP1, B9D1, DMBX1, ETV5, GNG11, PTPRF, SLC17A4, NRM, LVRN, GINS4, SPIN2A, FER1L6, C2orf92, CCNB1, SACK1E, CYP2W1, MMP28, ABHD3, MIS18A, SDCBP2, ADCY9, IL10RB, ATP1A1, HS3ST6, HMGB2, ACOX1, SPATA32, HOXB8, FBL, ZNF385A, RPL38, RPGRIP1L, RPS13, SHISA6, CFAP65, ABCG1, POLR3G, CIART, FOXM1, EFNB3, H2AC20, SNX32, PRKG2, NR1I2, PROX2, RPL14, PRDX4, CA4, NOPCHAP1, RALGPS1, RPS15A, DPCD, C1orf54, LDHAL6B, GARIN1A, DNAAF4, EPAS1, ANO4, GPR3, SPDYE5, HRCT1, CLDN2, WFIKKN1, GABRE, L1TD1, GCNT4, SLC35D1, NPFFR1, SERPINF1, PCDHAC2, KIF26B, CYP2S1, LTK, OXER1, WDR97, DTYMK, KCNJ13, BST1, IL1RAPL1, CFAP298-TCP10L, RBM14-RBM4, NDRG1, KLC3, RND2, TMEM220, REC8, GABRP, EFCAB5, ESCO2, STYK1, SPPL2A, PLA2G4A, SULT1A2, CBFA2T3, RFC2, IFNLR1, MYBPC1, FBXO32, SLC16A10, SLC52A3, NAPSA, MALL, ECSCR, ZWINT, PAICS, LRRIQ1, ADAM22, ENPP1, ANGPT2, KIF9, RNF152, SMARCD3, LOC400499, RPL31, AVIL, SCIN, PLIN4, CCDC152, AQP7, ADGRL4, PSTPIP1, AKR1C1, RAD54B, KRT34, CYP2C8, EFEMP1, SHOX2, PARPBP, TNNT2, FLVCR2, FMO5, PPAT, ASF1B, SOX18, SPIB, FLNA, KIF14, STRADB, CLDN4, TRIM17, CA9, DAPK2, MUCL3, GPR18, PECAM1, SEMA5A, CYP27A1, TSPOAP1, PTPRH, EXO1, FAM131B, RAB36, KCTD7, DCAF13, KCNJ3, POLR1G, EBPL, ARX, ARK2C, SLC5A1, TET1, ZNF239, LHFPL2, SLC25A45, RASL10B, MUC20, NR0B2, ALPK2, GDA, HCN3, CCDC85B, CYP4F2, ZNF74, MYO15B, BMERB1, THNSL1, SLC9A2, KRABD2, SYCE1L, CYP3A4, CEP55, GPX1, TLE6, MAN1A1, NOP58, TBC1D9, LGALS2, MOCS1, CNTLN, TLX2, CCDC18, ZNF367, TMEM37, TRPV3, RASD2, MATN2, GABRR2, PDE1C, CENPM, SPATA31C1, PALD1, CEP83, MS4A12, ACHE, ELF4, ERICH4, LTBP1, LPAR5, KRT4, PTPN22, AHCYL2, SRSF12, TMEM25, NUSAP1, RPL13A, IFIT1, PRC1, POLR2J2, VAV1, MTHFD1L, MUC6, CDH23, ZNF724, GINS2, GSDME, SHCBP1, CYBRD1, COL7A1, HOMER3, FRMD1, LY6G6F-LY6G6D, TRHDE, SSUH2, CHCHD6, PDE6B, SPATA12, PRDM1, CIMAP2, CDH17, PLEKHG6, LPIN3, SLC22A5, CDCA4, SORBS3, TIMP2, ALPG, FRK, LRRN2, SHISA8, CD36, MAST3, STAB1, LNP1, TMEM150C, PAG1, SLC9B2, H2BC9, CTSK, EDN3, ALDH1A2, SYNJ1, CYP4X1, CEACAM7, RPS8, ORC1, PTRH1, ALDOB, LOXL3, ABCA6, CFAP73, ATP2A3, FSD2, RNF103, C2orf15, TMEM236, CCT2, GLS2, RPL41, CABP1, ZNF771, CDCA7, CXCR3, PFAS, PDZRN3, TNNI3K, MCM10, FOXL1, APC2, UTP4, MYPN, NELL2, LRRC3, LGALS1, CAMK2A, TMEM92, AQP11, SP6, CCDC80, NEURL1B, ANGPTL2, SOCS2, PIM1, SMIM5, C3orf85, AARSD1, E2F8, ZFP69B, HHIPL1, ATP13A4, ASCL2, AQP8, MMP15, AKR1B10, TMEM217, RBFOX3, SLC9A1, JOSD2, ANTXR1, HJURP, ABCA7, PRSS36, SPDYE2, SERPINA6, KIF2C, CLCA1, NEIL1, CYP1A1, MYO7B, ZFP37, MRPL1, CDC20, CASZ1, RACK1, NCOA1, DMKN, KCNH6, CADM1, DOK7, RPL37, PCDH1, LRRC32, IMMP2L, FYN, DCST2, PSMC3IP, GPN3, CCDC167, RASGRF1, HNRNPA1L3, RPL12, HAS2, UHRF1, ANPEP, DYRK4, NRXN3, EPHB6, ODC1, SMLR1, PSCA, HIVEP1, PDE4B, WDHD1, HECA, CA1, ABCB1, SLC39A5, SPDYE1, MYH4, IGSF9, NAA38, ATP9A, LPCAT4, GIMAP6, MUC1, RPL6, MAF, MASP2, SYT15, RPS10, SAMD9L, CATSPERG, ODAM, UNC5B, LARGE2, BEST4, SLC52A1, CDKN2B, DNAH1, DIO3, FOXH1, SH3RF3, SLC13A1, RPS11, AOC1, KBTBD11, RPS23, HHATL, CLEC18A, MUC5B, NEFL, PCLAF, ALS2CL, IFITM10, PRMT6, GAMT, C14orf180, CACNB4, WDR62, CERS1, RASA4, RPS24, ASIC3, COX20, CPEB2, TCAP, KIF5C, ARHGEF19, MCM2, PLCB2, SDF2L1, TRAIP, ZNF385C, HNF4A, SHMT2, TRANK1, FCGR2A, NTSR1, KCNJ11, IL1B, LRP1, RPS20, POLD2, TLCD2, CD320, SIDT2, KCP, UGT2A3, CCNA2, IMPG1, CHRNA1, NHSL1, EMCN, IL33R, CEP170, TRIP13, EFEMP2, MAP3K20, PEAK3, FHL3, BEST1, LGALS9C, LDLRAD3, CGN, PTGER3, CA2, FOXO1, C11orf71, EMILIN1, VSIG8, SAXO2, DUSP5, SRL, RYR2, CCDC34, LMTK1, NCF2, SDHAF3, ASXL3, ASB4, ABCA9, TNFRSF19, NTHL1, FAM111B, GIPR, CATSPERT, FOSL2, BMP2, PAPSS2, SLC10A5, ARC, C2CD2L, PEG10, DENND5B, SLC6A19, HMMR, PIH1D2, LYST, RPL39L, SACK1D, MB, LGALS9B, GSTM1, ARL4C, SPATA31E1, RPL4, TRPV1, HNRNPA1, SLC30A2, FGFBP3, FOXO3, PTGER2, KIF20B, FAM120C, RPS12, PUS7, OTOP2, PSORS1C2, KIAA0513, MYO1A, RUNDC3B, SOS2, HOXD9, EVA1C, CES2, AKR1C2, GALNT12, CFAP46, ZG16, C5, CBR3, FZD8, FOXN3, ANGPTL1, POP5, PBK, ITGB3BP, TMEM184A, NOP56, SLC37A2, SLC22A23, FMO4, DIRAS3, MPP1, TYMS, KIF20A, NKD1, CORO1A, KCNN4, HDAC9, TNNT1, VWA7, MYBL2, DUOXA1, EMX1, NREP, NLGN3, PDE8A, LRRFIP2, UGT1A7, ASGR1, SLC7A2, ST6GALNAC6, PGAM2, FGF18, CDK1, BMP6, HMCN1, PDCD2L, RPL23A, TTC27, CEACAM5, VRK1, REN, TMEM160, WBP2NL, PPARA, APOBEC3G, CNKSR3, SCARF1, MTBP, RNF183, INHBB, INPP5J, DMBT1, MUC4, SERTAD4, SLC1A7, LTB4R, TRIM36, DUSP2, RGS19, CCL26, WASL, SMOC2, POU2F2, LYRM4, PLAAT5, IPO4, RASL12, CLDN5, CHRNA5, BRICD5, TMIGD1, RPL7A, KCNE3, SYN2, RPL13, RPL18A, SNRPD2, OIP5, MPO, ANK3, ERVH48-1, NAP1L1, ART3, MS4A8, CCNB2, ARSL, DERL3, NCAPH, NHERF1, PTGER1, GAD1, CGREF1, PPP1R14B, NXPE4, IGFBP6, NBEAL1, POLR3H, LURAP1, CLSPN, PRLR, PLAAT4, MGAT3, SLC38A3, OPLAH, FRMPD1, SLC46A2, NFE2, ZDHHC11B, ORAI2, TOMM34, APPL2, CYP26B1, FANCB, IL3RA, TTN, STARD5, SLC13A2, TPRG1, ATP10B, RPL9, TRIP6, IRAK1BP1, BMP3, CCDC187, USP53, ABCE1, HOXB2, SCARF2, SPC24, RPS5, SIDT1, SYDE1, PTPRJ, SATB2, GPD1, NPM1, B4GALNT2, ASPM, SLC6A4, ACVRL1, CCDC89, SKAP1, HSFX1, CHAD, LMCD1, WDR35, CHST5, FRMD3, DTL, RHOU, LGI3, RPL26, ZNF853, MRPL11, AHCY, OBSCN, UGT1A10, ZP3, ABHD14A, DCUN1D5, RPS17, FRRS1L, WNT9A, UGT1A4, ANO9, SH3TC2, MMRN2, GPSM3, PDZK1, DQX1, SLCO2A1, ETNK2, AXIN2, CFAP251, SYT11, PLA2R1, KRT84, PARD6A, LDB3, RAD51AP1, RRP1, DZIP1, MUC13, NELL1, LRRC66, CDT1, GPATCH4, CDCA2, MCM5, SCX, PLAAT2, CRYBG2, EVA1A, ATP1B3, LTB, PAQR8, DISP2, RPL11, TIMM9, AMN, ZNF22, MUC17, RBP1, ABCC2, MOGAT3, RAB31, PALM, CDC25C, ERVW-1, PRR5L, DUSP1, ATP2B4, CHP2, GPR158, PTK6, FUT9, ROBO4, TPSG1, SCNN1A, THOP1, TSPAN7, COL17A1, CEMIP, MTFP1, PLA2G2A, DNASE1, TMEM17, UNC5D, CCDC17, CALCRL, CDC45, MAPK12, DDX60L, SLC43A1, MEGF11, CYP4F11, NUDT6, TMEM72, RIOK3, CENPF, FOXJ1, FAXDC2, STEAP2, AKAP19, XRCC2, PADI2, NHP2, STMN1, RPL35A, CYP3A5, OXGR1, RGS7, CD14, SARDH, EDN1, TM6SF2, ALPI, TTYH2, FSIP2, SLC23A1, FLACC1, SMKR1, CLMN, SLC35G1, SLC4A4, CDA, MIDEAS, DDX60, CPE, NCAPG, ENTPD8, PLK4, SLC26A3, NCF4, ATP6V0A1, COX6B2, SMOC1, SYNPO2L, EXOC3L4, TMEM71, RAPGEF3, PPP4R4, KLF4, CIMIP2C, DUT, RAMP1, GINS3, CACNG1, SPC25, LEAP2, SV2A, ADISSP, CDC14A, P2RY4, CPNE7, RBP3, RANBP1, IKBIP, TRIM72, CFAP300, BRCA2, PRKCD, KIF15, RBFA, SEMA6A, MAPK7, MGAM2, EEF1D, FMOD, SLC25A23, MOGAT2, LAT, GALNT8, ATG9B, FBXO5, FBXO17, LDLRAD2, DYNC2H1, SPEF2, SLC6A8, NUTM2G, SMYD5, WNT11, ITGB3, SHF, ORC6, ABRAXAS1, BTNL3, SVEP1, GDPD3, CCL16, RAPH1, ADA, HSD17B2, MTMR11, TRIM3, PRSS33, PLCXD1, PIGZ, MROH2A, ZNF618, KLK12, TUBAL3, ZNF496, ARNT2, MMRN1, ASRGL1, EPHX2, USP2, SOX8, ZNF540, IFNE, NUTM1, FABP5, TMCC3, MYRFL, QTGAL, RPLP0, DTX1, PLPP1, BRCA1, IFIT2, ATP12A, FABP3, CAMK1, PHGR1, RPL29, ITLN1, ETV1, MORN3, PALM3, SOX30, CTXN1, CDK4, LMTK2, XDH, NPPC, ZC3H12D, ELFN2, KIFC2, LANCL3, ZBP1, BEX2, SEMA3B, KRTAP5-1, SNRPF, PDIA2, TFAP2E, CIT, TCN2, CLCN2, SORD, MAD2L1, CAPN13, EARS2, TTK, CBLN3, CCDC183, NOL4L, TPCN1, KCNK5, PLCL2, RPL32, SNRPD1, KRT6B, CHST6, EXOSC5, EDN2, PATL2, RMI2, ANXA5, ADM2, RPS21, GTF3A, CPM, MIA, KCNJ10, ARHGAP42, RPS2, MCM7, SMPDL3A, HMOX1, SAP30, INSR, ADHFE1, CCNB1IP1, KAT2B, UBASH3B, VGLL1, FAM161B, SLC5A9, MFNG, TP53INP2, CDC6, MAP6D1, MRPL24, PLK1, MCM4, AMY2B, RPL27A, RBP4, BEX1, CYP2B6, ATP8B2, SH3GL2, NME5, CENPU, ELAVL2, XPNPEP2, IHH, MRC1, BMP1, SH2D3C, ARL3, COMP, HSD11B2, GBGT1, WDR74, ESAM, TTLL3, CAVIN3, RASAL1, GPT, MAP7D3, SLC19A3, CHEK1, PRAC1, CENPW, ABAT, PUS10, KRABD1, CTSS, MEX3A, EPHB3, PLA2G4F, LSMEM1, RPS19, RPS7, ARMC3, LOXL1, ABCB11, SI, PDE2A, DNA2, CCDC163, SPATA31G1, ITGB6, RLBP1, TRAP1, OR2A7, BCAS1, PNPLA7, SSTR3, SGO1, AXL, NAAA, EMB, TTC22, KNSTRN, IGSF3, TMEM94, AURKB, HMBS, THBS1, RPS18, RCL1, SPNS3, IFT22, DNALI1, GPNMB, DDIAS, EFCAB7, BRIX1, AOC3, KIF23, ST8SIA6, DENND1B, ABCG2, GPX8, TMEM178A, HIVEP2, HMCN2, LYAR, CENPH, ANXA10, CA8, RIMBP3, CERS4, RNF144A, SPEF1, ATF3, UGT2B7, RPL21, TUSC3, IPMK, SFXN2, TNFRSF18, CA13, RPL5, SOWAHA, ACSM3, MCRIP1, METTL1, PRR11, ASB16, FAT2, PKLR, ERCC6L, PADI4, CHN1, B4GALNT4, CD70, PRTFDC1, RIMBP3B, CHAF1B, P2RX6, NHLRC4, RARRES2, ADGRG7, CFAP36, TIE1, RPL36A, SLC23A3, IER3, CFI, SCN4B, BDKRB2, CEP112, H1-4, MYLK, POLA1, GAB1, TK1, PLCE1, SLC5A11, TMEM63B, IMPDH2, FAH, MTM1, ECHDC3, FOXQ1, MX2, ENPP7, FEN1, NOP16, ASCL5, ACSBG1, TMEM158, TNC, GPRIN2, LSM5, TEAD2, ELAPOR1, ST8SIA4, CA11, MXRA5, GP1BB, CREB3L3, ZZEF1, ARMCX1, PRMT1, RFC3, DLGAP5, MTTP, PKMYT1, FBXO40, RPL22, TMEM45B, ADCY10, RPL39, NPY4R, NEFH, SUSD6, VWF, IGFN1, GPR15LG, NUP35, SPATA17, FGD3, ATP2A1, HPDL, RPL23, NOTCH4, WNT2B, H2AX, RPL34, FXN, ILDR2, RUMY1, TMEM61, TMEM150B, NLRP3, AIF1L, TEDC2, CCDC110, CHAC2, PTGDS, KMO, CCDC28B, LYPD8, DPEP1, DST, ZNF492, CBLN1, HSD17B13, RNPC3, SLAIN1, SLC3A1, DCLK2, DBF4, EVX1, TMPRSS2, UQCC2, RAB19, DYSF, LY6E, FABP4, ANKK1, TNS4, CST6, CCDC157, CATSPERB, CASP5, SLC26A2, ATP8B4, CIDEB, NXF3, VASH1, B3GNT7, NPIPB15, RPS3, OGDHL, RPL36A-HNRNPH2, OLFM1, FAIM2, ARHGAP40, CKAP2, LY6G6D, HSD17B8, LCK, GUCA2B, OLFM2, STAB2, CAPN5, NT5M, ANOS1, ROR1, EXOSC7, USP13, CTSV, FARSB, MYH7B, KDR, SLC6A3, MTFR2, HROB, NUDT1, UBE2S, PDZD4, RFC4, H3C6, DSC2, CPQ, THOC6, NPW, CNGA1, UCP2, SPATA7, TLR3, PITPNM2, LIPH, PBLD, MATK, NT5DC2, C5AR1, PPIL1, IL33, SAPCD2, PAIP2B, HMGN5, GNA11, PPT1, CADM4, TMA16, PRKCQ, POU2AF3, RAPGEFL1, IRAK3, JPH2, FAM163B, SNRPE, PRR7, PHLPP2, TCN1, TPX2, LY6G5B, ADAMTS17, MYO1F, M1AP, PCDH19, GNRH1, DNAH2, MYL3, ADRA1B, FHL1, C8G, DRGX, NANOS1, TNFSF10, PCLO, TRPV4, RPL15, FANCI, SH2D5, OLFM4, TTC36, KRT17, HAVCR2, ARHGAP25, MRPL17, CDCA7L, KRT12, SEC14L4, TESC, STC1, RRP15, LSAMP, KIF11, CCL24, ASPG, RAD51C, BTNL8, CKS2, CDH11, TAGLN3, ODAD4, VIPR1, ZMYND10, H1-5, KCNIP2, FBXO16, SNRPG, SLC26A6, KNG1, NCMAP, DSCC1, SUSD2, NWD2, SCNN1B, SPARCL1, KLF15, SLC49A3, CAPN12, FCGBP, CD7, TIMM8B, MYC, SP4, GLDN, RBPMS2, ADAMTS6, NPIPB12, PCDHGA12, SRRM3, PYCR3, NME2, LDHB, NKD2, CBX2, PSD, SLC51B, PLCL1, UGT1A9, BLVRA, CREB3L1, UTP14A, SLC30A4, RIMBP2, TREX2, SLITRK6, TSACC, NOTCH3, RPUSD4, TXNRD3, UGT1A1, GTSE1, SLC6A9, SERPINB2, ADGRL3, GRAMD1A, SLC9A3, POPDC2, KLK6, B3GALT5, BOP1, MYL2, PTTG1, ACER2, DOCK10, KCNJ2, A1CF, NEK2, STK33, SBK1, TTYH1, NPIPB11, DPH5, S100A2, CCDC40, TMT1A, RPL10A, CDHR2, PDGFRL, TP53AIP1, P2RY1, SALL2, KCNJ9, PLSCR4, GCAT, ECE2, ARHGEF11, FZD5, CLEC14A, ACE2, PRSS8, CPT1C, ARHGAP10, CYP4F3, FXYD6, NPPB, TM4SF4, THRB, SAXO4, RPL36, PON3, PPP2R2C, CPNE5, PALM2AKAP2, OSGIN1, ZNF114, DIPK2B, CAMK2B, DIAPH3, SLC25A48, CENPN, ZNF608, ASPHD1, SLC22A13, IL6R, PCDHGA9, HPX, MYO1D, FAM229B, NLE1, NME1-NME2, HSPE1, DKK3, GNAZ, DTD1, GDPD2, SAXO5, KLK5, CTSA, ACKR2, LY75, IL22RA1, SGO2, GINS1, TIPIN, ADCY4, SPDYE6, RPL3, DEPTOR, ANKRD31, TBXAS1, MAST2, ADSL, SULT1B1, RUMY4, CA12, CCL14, ARHGAP17, HNRNPA1L2, FBXO4, IGFL4, MYH7, ZBTB7B, DTD2, RSRP1, SLCO2B1, CCDC138, SHISA2, ACBD7, NDUFAF2, CLDN14, NXPE1, TROAP, HILPDA, NPIPB9, HSD3B2, AADAT, MDFIC, ENTPD5, B3GNT8, PJA1, MEP1A, LIPT2, PTPRCAP, NDUFAF8, GIMAP4, NEB, TMPRSS13, APEX1, RPS9, SKA1, CD22, TESMIN, CDHR5, SLC30A10, PCK2, B3GAT2, GPAT2, SERPINF2, SMPX, MT1M, TCP11L2, KCNH8, NAT8, VDR, PIGR, GGT1, RPL24, NNAT, RPS3A, H2AC25, RINL, CITED1, C2CD4A, MXD1, CD93, RPLP1, MYOM1, KHDC4, MAPK8IP2, SLC15A1, EPB41L4B, MYO18B, FAM20A, RFLNB, USP44, CSRP2, TMEM74B, FMC1, SULT2A1, MYOZ2, ALKBH2, PSRC1, NPIPB4, NMB, ACSS3, C11orf42, MCF2L2, LGI2, PLA2G7, SMARCA1, PIMREG, CPVL, KIFC1, CREB3L4, LAGE3, WNT7A, CEP295NL, CCDC88A, ERFL, SMPD3, PPARGC1A, KCNT2, TCEAL1, DYRK2, CNNM4, RRM2, TBC1D3L, AAK1, NMU, DGAT1, DACH1, KLHL34, IFT56, EEF1B2, RAB6D, STBD1, ESM1, HTR1D, SLC2A13, ZNF511, CLEC11A, B3GNT6, UBE3D, CCDC136, DEPDC1, NLRP6, DMAC1, NDP, POP1, FAM161A, ITPKA, LAMB3, SIPA1L3, SPINK4, CDC7, HDHD5, RP1L1, GPRC5A, ADH1C, TCF4, CD96, RARRES1, NPHP1, RGS16, SYT5, BLM
Column: mmc5.csv--Unnamed_0
Caption: DE_stats_D5_peps_vs_colonoids

Paper: PMC8551844 (part 1 of 2)
